Paper: PMC10960179
Source: Rummagene, which extracts columns of genes from supplementary tables. Genes are given as human symbols even where the study used another organism, and not in the table's order.

Column: JCMM-28-e18262-s002.xlsx-S1-Tab_S1_1000_high_variant_gene_in_every_CAF
Genes (875): GADD45B ANXA1 HSBP1L1 NFIC KLF4 BTG1 IGFBP7 LIF SELENOP TMEM14C SEMA3D EFNA5 PLIN2 PCOLCE2 CFD CST3 PLAC9 STEAP2 SH3BP5 FMO1 PROS1 ITM2A RPLP0 DKK3 BTG2 ZSWIM6 ADM MGP NPC2 ADAMTSL3 SERPINB1 VGLL3 ANXA11 KLF6 DUSP2 RPS28 PDGFRL EEA1 PID1 DYNC1H1 RPS15 RPL36 COXFA4L2 TSC22D1 CRYAB EPHX1 SMIM30 CPVL COPZ1 TWIST1 BEX3 UGDH FHL1 GNG5 MFSD1 FLRT2 ARMC9 ALDH1A1 CHRDL1 CFI SMC5 COL12A1 PLK3 ACTA2 PRDX2 SOD2 SPON2 TCEAL3 TCEAL4 TRIO SQSTM1 LARP4 GLUL SCARA5 HSPA1B RCAN1 EFEMP1 ALPL HNRNPH1 EDNRA COBLL1 FGF2 FNDC1 PARD3B ALDH9A1 RNF181 THBS1 CD44 CD200 ABCA9 RPL10L TMEM98 FGF7 COL1A2 REXO2 ASPN CTSH FGFR1 SRGAP1 NFKBIZ LMNA COL4A2 LITAF PHLDB2 DDIT4 ENC1 SNTB2 ZFP36 CXCL2 GNG11 NR4A1 ERGIC3 GPCPD1 PRELP ALDH2 CCL2 CSNK2B OSTC BAG3 RPS14 ARHGAP21 EPYC NFKB1 CNTN4 AKAP12 QPRT CHD1 STIP1 ALDH1A3 CCDC34 CELF2 HILPDA CAND1 SNED1 COPZ2 SPARCL1 GFRA1 CAB39L PAMR1 MFHAS1 PLAUR NID2 CEP126 HSPE1 RPS4X DNAJB1 BTF3 ID1 RPSA2 C7 UTRN AXL RPL23A SPTAN1 SAMD4A GREM1 CSF3 NUAK1 AHI1 CLDN11 APOD APEX1 IGF2 KRT8 NABP1 SPART ZCCHC24 ELOC ENPP2 MGARP CCNH EEF1B2 BCHE SLC19A2 LAMA2 LDLR FBLN5 USP53 ESR1 ZNF331 GSN CCNL1 SERINC1 C1QTNF3 VIM RFK HSPA6 TNFAIP6 DTWD1 SRSF5 RPS7 MMP2 RHOQ IGF1 OLFML1 TCEAL8 DDX3Y CD74 MMP11 ABI3BP ECHDC2 FOXO3 GABARAPL1 ABL2 HTRA3 PI15 WTAP CLEC11A S100A11 TNFAIP3 LHFPL6 ZC3H12A XBP1 PDLIM3 SON MT1E TTC19 CHD2 MT1A PDPN PTGDS ADH1B COPE OST4 GPNMB PMP22 MARCKS CYBRD1 NPR1 GEM SNAI2 RSPO3 NOLC1 EZR EIF3E TNFRSF11B C1orf21 PTX3 REL ZFAND5 HIF1A HEG1 NT5E HAS2 HSPD1 CBR3 MEIS2 STEAP4 SULF2 THY1 LY6E FOSL1 SPON1 SFPQ BAZ2B GPRC5A RPL18A MPZL1 RBM25 ITIH5 RPS3 HMGB2 AHCYL1 C1QTNF6 SERF2 MXRA5 IL6ST LOXL2 TMSB4X ERRFI1 SGK1 ABLIM1 RTN4 ELL2 APOL1 MKI67 YBX3 IER2 SULT1A1 DRC11 APOE STAT3 CYB5D1 GABARAPL2 FSTL1 ESYT2 MME MBP RPL15 PTS HIVEP2 RPL27A MEIS1 ATP5MF FMOD LTBP4 THAP2 CFLAR VOPP1 GSTM3 PPIC PRDX5 CLEC3B PCM1 DPYS PRG4 LRRC75A C6orf62 TSC22D2 CPXM1 CRISPLD2 ZNF638 UBC PDGFD NBAS ABCA10 IGSF10 UBE2D3 CCND2 LGALS3 SLC12A8 GADD45A ASPA ALKAL2 AHR GAS1 NRIP1 MYH9 ADAMTS1 RPS25 PABPC4 TGM2 OMD RGS2 SFRP1 COL10A1 JMJD1C SEC13 SLC5A3 TACC1 ARL5B C2 DDX24 MT1X GPX4 CADPS2 CCN5 SERPING1 IRF2BP2 PLOD2 UBR1 SPSB1 ARID5B MT2A HIGD1A NREP SFTPB TXNIP PYGL CXCL3 NUPR1 CILP2 ZNF90 DDX21 AK1 BNIP3L PAG1 LPAR1 B4GALT1 MYC ADIRF PNRC1 COL14A1 TRAF3IP2 CRABP2 AMD1 SDCBP EIF1B HSPB1 KCNE4 PPP1R15A S100A10 CKAP4 ABCC9 DPT ASPHD1 ADAMTS4 C12orf60 SCPEP1 RPL37 KMT2E APOL3 OGN SEMA3B UQCRQ MYADM EEF1A1 C3 TFPI SFTPA2 NAMPT KREMEN1 CREM SBDS STAT2 ARF4 DST NEGR1 RPL3 FERMT2 SKIL FBLN2 SETD7 MFAP4 TNC HSPA1A CAMSAP2 SCN7A CNN3 ZFC3H1 IFITM3 CTSB LHCGR PAGE2 CD82 EGFL6 TNFSF14 LXN COL3A1 ANP32A TXNRD1 LIMA1 THOC7 IGFBP3 GAS7 COL8A1 IGFBP4 IL33 DUSP1 COMP PLPP3 RAB21 SOCS3 SOCS5 CBLN4 CTHRC1 NR4A3 TMX4 TPPP3 APOL6 OTUD4 SESN1 CHI3L1 ICAM1 OSR1 EGR3 ZBTB20 MFAP5 TNFSF13B NFIB NFIL3 NOP58 POLR3G RGS5 ITM2B TNRC6C SLC25A6 ANGPTL1 RCN3 PCSK5 PTGIS SSR2 FAS AOPEP GFPT2 PXDC1 BCAS1 ANGPTL4 CYCS C16orf89 RDH10 DNTTIP2 RARRES1 ELAPOR2 NRK PIK3R1 MDK EDIL3 MT1M NNMT C1S SLPI TFPI2 DAXX RHOU KDM6B F3 NOVA1 TNXB FBN1 CD34 EPB41L3 DIO2 MTUS1 HEXA RPL10 KIF1B CRTAP ACKR3 TMEM176A NCOA7 LAMB1 SMOC2 IGFBP2 EBF1 RPL10A SLC20A1 RANBP2 CALB2 SVEP1 GYPC MXRA8 KLF9 SERPINE1 S100A13 SLC25A44 LGALS3BP MMP19 COL6A2 JUNB TNFRSF12A PDK4 COLEC12 GDF15 SNAI1 PLTP RPS4Y1 ATP1B3 SAMHD1 AFF4 COL11A1 RTN3 GATA6 UGP2 HAP1 RAB31 CD151 CERCAM INHBA CEBPB GALNT15 RPL12 AKIRIN1 ITGA1 DNAJB4 ICAM4 CFH CHN1 RAI14 IRF1 IER3 ITSN2 S100A4 CENPF RASSF2 MYLK SERPINE2 KIF26B ST3GAL1 DCN CARMIL1 CLU RARRES2 ADAMTS12 WNT5A EIF4A1 JUND CLIP1 RHOC MATN2 CFHR3 EIF5A EIF3F HTRA1 COL6A1 WDR43 CEP152 HSPA9 PCF11 TUBB2A ZFP36L1 LEPROT PDE1A RPL29 SMARCA2 RPL26 PKP2 LDAF1 SPTBN1 DLC1 PLA2G2A PGM1 ZNF106 TSHZ2 MAP3K8 SMC3 MRPS6 ACAT1 S100A6 TGFBI AHNAK SLIT3 SMIM14 SAT1 TMEM35B MGST1 MAFF CADM3 RBMS1 TOP1 IL1R1 SKAP2 IFITM2 TGFBR3 HSPB8 NFE2L2 DPYSL2 DCLK1 FMO2 PHGDH RPL28 GPX3 DDAH2 IL7R PIM3 ARHGAP28 COQ10B SRPX ADD3 CREB5 ZNF800 RPS3A TNFAIP2 ADAM33 ACO1 EBF2 SCG2 TXLNG SLIT2 CXCL12 UAP1 ADAMTS5 C1R RPL39 VKORC1 CEBPZ RPL41 FKBP7 ANK2 GSTM5 THBS2 TUBB6 CYP1B1 EVA1C BABAM2 BMERB1 GPX8 TIPARP LEPR SFTPC SDC1 DBN1 CCDC80 SSPN P4HA1 MAT2A SELENOH BGN RPS19 VIT PCYOX1 COL1A1 PAPPA CTSL LOX BOC RBMS3 PARP4 MEDAG IFI27 PCOLCE PIEZO2 PLAT ZFP36L2 ADGRD1 DUSP23 PODN SPTSSA DUSP18 IGFBP5 SEZ6L2 MYOC USP36 RPS15A SEMA3C BDKRB1 EGR1 VEGFA PERP HSPB6 SMARCC1 TOP2A STMN1 SELENOK A2M ARL6IP5 RCAN2 FKBP1A NCALD RPS2 OLFML3 GALNT5 ORMDL3 ABL1 CSF1 TRAM1 ZFAND2A ACTN1 ECM2 FKBP10 F10 ERAP2 ABCA6 PDLIM2 PTPRS NCOA1 SPARC SYNE1 PPIB CENPC ROR1 APP SFRP2 WNT2 BZW1 LRRN4CL HAS1 CKB FOXN3 CXCL14 PTGS2 EFEMP2 EMP2 GRK5 CSRNP1 SFTPA1 FKBP5 TMT1A RBBP6 WT1 ATP6V0A1 NFKBIA VASN CDK4 SERPINF1 FILIP1 CALD1 BSG RPL9 NFIX PSAP CXCL8 ACSL1 PMEPA1 COL4A1 GCLM FBLN1 SYCE1L VCAN IGFBP6 PTGFRN VCAM1 ANKRD28 EPB41L2 TGFBR2 AKR1C1 LMO3 DDR2 WDR45 TCIM IL6 NACA2 SLC2A3 RPL6 CPXM2 BCL6 IMPDH2 CD248 FTL BAZ1A RPSA SRSF6 CD63 HSPH1 IFNGR2 REV3L CDKN1A CASP4 POSTN FST STEAP1 EIF5 CXCL1 PRDX4 RND3 EMC10 SH3D19 PRNP ASS1 RPS10 EIF4A3 SDC4 RPS9 PPP1R15B SEC63 ABCA1 FGF18 TNNT3 SERPINH1 TPBG PLS3 BHLHE40 MT1G RPS13 SMYD3 MYH11 FGL2 MRPL33 SEMA4A AOX1 HIPK3 CD55 TRIP10 NFIA PI16 CEBPD FAM20A RRAGC MMP1 RGS3 FAM110C CCDC152 IL18 PIM1 ALPK2 SFRP4 GOLM2 NBEAL1 TIMP1 LBH SGIP1 SEC31A CCN1 KCND3 ABCA8 LRP1 EMP1 SKI ZC3HAV1 TJP2 OAF TSPAN4 CHD9 CLDN1 HCFC1R1

Column: JCMM-28-e18262-s002.xlsx-S2-Tab_S2_258_DEGs
Genes (258): VGLL3 ORM2 ANK1 AGRP PPBP CIMIP1 GSDMA CDH6 SFTPA2 AREG COL4A3 DLC1 KLHDC7A MUC5B KLK7 WNT7A PCSK1 PGC SFTPC SLC5A8 FAM43B HBB MMP7 MEDAG NR4A3 AADAC KRT79 FAM107A FAM216B LPL MAFA SLC46A2 NTSR1 CYP24A1 MMP13 CHRNA6 PAEP CPM AKAP12 PNLIPRP3 KRT23 NKAIN4 RND1 ICAM1 ABCA3 TLR10 FCN3 PTPRT RNASE7 PTPRN AGER PIGR HOXB8 TEKT1 PRG4 CCDC177 SLC5A7 TMEM100 GSTM3 CR2 ATOH8 IGFL3 IGFBP6 FCRL1 KLK6 LRRN4 GPC3 NIPAL4 CDHR4 RRAD PEBP4 C11orf96 PLAC8 C16orf89 TESC SPDEF MSLN DIRAS3 CD22 MRAP2 CLDN2 UCN3 AMTN ADH1B FGA CHRDL2 FCER2 SLC6A3 ADRA2B CSF3 FGG NAPSA TEX101 ATP13A5 ZNF385B SACK1A APOA1 UBXN10 SMCP AKR1C4 ARL14 CRLF1 C7 SAA2 TCF21 FOLR1 FOSB WDR38 MPPED1 INHBA LRRC55 LBP LY6H NPTX2 MUC5AC LRRK2 MS4A1 NRGN TREM1 PDK4 SUSD2 SFTPD G0S2 DNAI2 NDNF TGM2 SHISAL1 DMBT1 TH GLYATL2 SFTPB FOLR3 GPD1 ZBTB16 DUSP26 CYP2C18 NT5E CADM3 SLC22A3 GPIHBP1 IRS4 GSTA1 IL24 SERPINE1 CST6 AGTR2 UPK2 SCGB1A1 PLA2G1B ANKRD1 WFDC12 SNX31 CRCT1 KCNK2 ROS1 FN1 SCGB3A1 SLC34A2 CFAP221 S100A7 CXCL2 GGTLC1 NTS OLFM4 B3GNT7 KRT20 SOD3 PLN NOS2 MS4A8 MYBPC2 SCTR DES RASGRF1 MMP10 HNF1B APCDD1L CLDN18 GKN2 FGB EREG LTF FABP4 C5AR2 MARCO TFAP2B OTOP3 MAP1LC3C CTSE RETN PSCA SERPINA1 CRTAC1 CACNA2D2 XAGE2 TFPI2 PAX5 MAMDC2 KCNF1 FGFBP2 C4A CLIC5 DMRT3 KLK5 MMP3 MRGPRF LRP2 ABLIM3 HBQ1 ZNF556 CYP27B1 FTCD ABCA8 SLC22A31 LCE3E CSF2 SFTPA1 LAMC2 GDF10 OTX2 VSTM2L MCEMP1 C4BPA PTH1R ADAMTS16 MAPK4 KRT77 CCDC190 IL33R SFTA2 PCP4 SHISA3 ORM1 ITGB6 MRC1 ARSI ATP4A VEPH1 CPS1 PTX3 DAPL1 ADAMTS8 SLC9A4 COLEC10 IGF2 DMRT2 PMEPA1 RSPO3 HAS1 TRIM54 SPOCK2 ODAPH HEPHL1 AQP4 CWH43 TMEM59L NECAB2 CLEC17A
